Gene lists read by software from the paper's tables and supplementary files (Rummagene). Names were converted to human gene symbols, whatever the organism studied; row order is not kept.

Genes (149): ABL1 AKT1 AKT2 ALK AMER1 APC ARHGAP26 ARID1A ARID2 ASXL1 ATM ATRX AXIN1 BCL6 BCOR BIRC3 BRAF BRCA1 BRCA2 CALR CARD11 CASP8 CBL CBLB CBLC CCNE1 CD79A CD79B CDH1 CDK12 CDKN2A CEBPA CIC CNOT3 CREBBP CSF3R CTNNB1 DAXX DNM2 DNMT3A ECT2L EGFR EP300 ERBB2 EZH2 FAS FBXW7 FGFR2 FGFR3 FLT3 FOXA1 FOXL2 FUBP1 GATA1 GATA2 GATA3 GNA11 GNAQ GNAS HEY1 HNF1A HRAS IKZF1 IL6ST IL7R JAK1 JAK2 JAK3 JUN KDM5A KDM5C KDR KIT KLF4 KLF6 KMT2A KMT2C KRAS LMO1 MAP2K1 MAP2K2 MAP2K4 MAX MDM2 MDM4 MED12 MEN1 MET MITF MLH1 MPL MSH2 MSH6 MYC MYCL MYCN MYD88 NF1 NF2 NFE2L2 NKX2-1 NOTCH1 NOTCH2 NPM1 NRAS PAX5 PBRM1 PDGFRA PHF6 PHOX2B PIK3CA PIK3R1 PPP2R1A PRDM1 PRKAR1A PTCH1 PTEN PTPN11 PTPRC RAC1 RB1 REL RET SETD2 SH2B3 SMAD4 SMARCA4 SMARCB1 SMO SOCS1 SOX2 SRSF2 STAT3 STAT5B STK11 SUFU TBL1XR1 TNFAIP3 TNFRSF14 TP53 TRAF7 TRRAP TSC1 TSC2 TSHR UBR5 VHL WT1 ZRSR2
Column: NIHMS789775-supplement-3.xlsx-Supplementary_table6_txt-Gene

Paper: PMC5040167
